Gene lists read by software from the paper's tables and supplementary files (Rummagene). Names were converted to human gene symbols, whatever the organism studied; row order is not kept.

Genes (9): C9 C6 C7 C3 SUPT20H C4A C12orf57 C5 C2
Column: pone.0265768.s001.xlsx-Reinfection_database-Case
Caption: ID, name, sex, age, address, phone number, date of sample collection, and test result (**S1 File**)  A file containing COVID-19 daily and reinfection cases in Liberia, March 15, 2020 to July 31, 2021.(XLSX)  Click here for additional data file

Paper: PMC8947140
